Gene lists read by software from the paper's tables and supplementary files (Rummagene). Names were converted to human gene symbols, whatever the organism studied; row order is not kept.

Genes (7): HSPA1A, GAPDH, SOX2, TERT, NANOG, DAZL, FUT4
Column: Table1.xlsx-Sheet1-Supplementary_Table_1_RT-PCR_primers_used_in_this_study

Paper: PMC11751037
